Paper: PMC10191214
Gene lists read by software from the paper's tables and supplementary files (Rummagene). Names were converted to human gene symbols, whatever the organism studied; row order is not kept.

Column: fphar-14-1002296.nxml--Tumor_subtype
Caption: and anatomical features but can exhibit striking differences in their molecular and genetic alterations (**Table 1**)  Genetic and molecular characteristics of WHO 2021 classification of pediatric-type diffuse high grade gliomaDiffuse midline glioma, H3 K27-alteredTP53ACVR1PDGFRAEGFREZHIPDiffuse hemispheric glioma, H3 G34-mutantATRXDiffuse pediatric-type high-grade glioma, H3-wildtype and IDH-wildtypeH3-wildtypeMYCNInfant-type hemispheric gliomaALKROSMET
Genes (10): PDGFRA, EZHIP, TP53, ATRX, ROS1, MET, MYCN, ALK, EGFR, ACVR1
